Source: Rummagene, which extracts columns of genes from supplementary tables. Genes are given as human symbols even where the study used another organism, and not in the table's order.

Genes (1222): MRFAP1, SLC35E1, ZBTB44, UCK2, RNF20, RAB3D, NR2C2, ZFP91, C1orf50, UBE2D4, PRPH2, OTUD3, PKNOX1, PHC3, WNT2B, EXOSC3, TPTE, CENPO, DDX17, MAN2A2, ASB1, LARP1, TTL, PEX26, ATXN2, SQSTM1, TTC23, AHRR, ARIH1, USP49, B3GAT2, MED9, FAM217B, DRICH1, BID, RGPD6, RBM4, NBEAL1, CCDC85C, ADPRM, VAPA, HOXB5, ESYT2, EIF3C, MCFD2, IL18BP, PCYT1A, ZDHHC4, SAR1A, PNLDC1, SLC4A8, PPP1R3D, BORCS5, CANT1, SEC61A1, PDPR, CELF1, PRKD3, ZFP90, AFG2A, DGKD, RIC1, NFIX, DCP1A, BMP6, GFPT1, CRTAP, MTMR2, GPLD1, POLDIP3, KCTD10, SLC36A1, CCDC134, NFYA, ASB6, C6orf89, CALN1, RUBCN, CBFA2T2, TSPAN14, ADAMTS17, VAPB, KLF16, RPL7L1, EPB41L5, FDFT1, LAMP1, CNTD1, CALM2, RNF113B, CIPC, CCDC93, GLG1, PTTG1IP, AAR2, SHE, PCCB, THAP6, TIMM23B, DENND5B, RMP64, HSP90AA1, TMED10, IVD, GTF2E2, DLST, AKAP12, TSPYL1, SNX29, ACVR1B, KAT7, SLC31A2, RBBP5, UBFD1, TLCD3A, WIPF2, SLC24A4, PCGF3, MCL1, PMS2, EXOSC6, RELT, SPMIP4, TANC2, CEP85, HIPK2, ARL1, ETV3, SURF6, NUDCD3, RAB6B, LANCL1, NKTR, GSTZ1, POTEJ, PPP1R3E, SMCR8, FANCC, BAG5, STX16, SHISAL1, RGPD5, THOC5, SLC25A26, SH2B3, SDHC, RUNDC1, WNK1, FAM168B, FAM53C, RNASEH1, UBXN10, MRPS25, RBM4B, DNAAF9, NMT1, CD2BP2, CCDC138, CNOT1, EPB41L4A, TRIM35, RABGEF1, TUB, ZSCAN30, FZD4, NPAP1, CPSF2, CFAP92, AMER3, SOD2, TRAP1, CHRNA4, PLEKHM3, ZBTB40, GOLGA2, COMMD1, CDK5R1, MED1, NACC2, ANKRD33B, PITPNM3, POTEG, PRKX, SLC16A3, TIMP2, ZBTB43, PDF, UGGT1, HELLS, CBX2, GAB2, SMAD2, ALYREF, FBXL20, DIP2C, CYFIP1, RBM33, CMTM4, BBS4, TATDN2, MVB12B, MAFG, RAD1, SUGT1, TGOLN2, BLOC1S6, ADCY1, MBNL3, DNM1, TSPAN11, CDC73, NIPAL3, SPATA31D1, ABL1, RXRA, DYRK1A, FBXO25, TNRC6B, ZFYVE9, KPNA6, KIF13B, GRAMD1B, KLF13, DNAH11, IST1, ZSCAN20, ANKFY1, RGS7, PDPK1, PRKAR2A, NLE1, SCRN1, MECP2, KLHL21, HP1BP3, SLC31A1, LPIN2, SUMF1, PDCD7, LIMD1, MXD4, ILRUN, ZBTB5, TBC1D14, EDEM1, ENTPD5, SGSM1, SZRD1, ARHGAP35, MAPRE1, TBL2, CEP128, SS18L1, PTPDC1, POLDIP2, RPS23, GOLM1, CDC14B, SLC67A2, MYH15, SPECC1L, SPARC, TUBGCP4, NEURL1, MAP3K9, IQCE, MAPK1, C3orf70, DNAJB2, MDM4, PHLPP2, MIEF1, EZR, NUP62, MPHOSPH9, GTPBP8, EIF4H, MRTFB, RBM14, NIPA2, NHEJ1, ATG14, LCOR, PLCG1, ITSN1, ARHGEF7, ACOX3, POLH, GOSR1, TFDP2, ITPKB, SLC7A6OS, CRMP1, GSE1, SOWAHC, POLR2J3, RER1, PYGB, TRIM66, STK17A, TADA2B, POLG, POTEE, THEM4, RBBP4, NUMA1, URB2, SENP5, RGPD4, ERMP1, TCEANC2, XRCC5, EIF5AL1, CHKA, SGPL1, BRD3, DRC3, MLLT1, HDLBP, VOPP1, CARM1, AUNIP, MED7, DHCR24, PIP4K2B, FOXK1, ZSCAN22, IPO9, RTL10, NF2, SPRING1, B3GNT7, CEP43, ADCY3, NISCH, CECR2, RIC3, KCTD20, RPRD1B, NKAPD1, TOMM20, KDM5A, FBXO34, PPARGC1B, VPS33A, ATPAF2, SRR, TACC1, GMEB2, STARD5, JMJD6, AKR7A2, NFAT5, TNKS, CDCA5, RANBP10, COQ7, HMBOX1, NCBP1, ATL3, NCR3LG1, NME6, EMG1, POTEH, ASXL2, TOR1B, DCAF4L1, RETREG2, ZCCHC14, GINS2, LY6K, VASH1, STK38, TMOD2, UBA52, FBXW2, ATP2A2, CHMP1A, TRMT44, CLEC12A, CBX5, EIF3J, SNX18, SPACA9, LUZP1, CDCA7L, ADIPOR2, CRAMP1, NEURL1B, FAM120AOS, GUF1, DCTN5, C3orf62, FAM20B, RNF24, VTI1B, RGPD8, NDUFAF7, RNGTT, KANSL3, SKP1, ABHD2, TMOD1, TEF, BBIP1, CTSB, HELB, AGMAT, STRIP1, B3GALT5, MED29, SELENOI, DNASE1, CRKL, CYTH3, IP6K1, ZCCHC3, PEAK1, LRRC24, MYO1E, CD59, SETD6, CTDSP2, PLAGL2, TCF7, BEND3, HELZ, MTMR3, PPP3R1, KIF21B, OTULIN, BRAF, GID4, KLHDC10, LNPK, TXNDC5, CD164, STRBP, STARD9, CASTOR2, SPAG9, PEX10, SORT1, NIPA1, RAB3B, MGAT3, FMN1, NT5C2, TNPO2, AGPAT4, ENTPD1, TTC23L, ARMC9, EVC, GID8, LRRC37A3, PTPN14, GGA2, ARPIN, TRIM14, NFATC3, TSC1, RAC1, IGSF9B, SURF4, RBPMS, SFT2D2, PROSER3, TMEM185B, TMEM18, AAK1, AMOTL1, POTEM, ADARB2, UNC119B, CIAO1, MTHFSD, OIP5, ZSCAN29, SCN8A, TEAD4, IL17RD, DCAF7, WDR73, THOC3, STK17B, BICD2, MTPN, LMAN2L, RPL13, DAP, XRRA1, TEX261, CLDN11, LYL1, STK4, PRM2, CAMK2G, RNF214, TBC1D16, IBA57, ITGA2, AP2B1, TAOK1, EXTL3, PIK3R3, VPS53, CLN8, IL16, HGH1, UQCC2, B3GALNT2, TMEM203, HNRNPA3, FITM2, MGMT, FBXO10, EBLN2, WDFY2, SMURF1, DYRK3, VKORC1L1, PPP3R2, CERK, CYB561D1, NCBP3, SSR1, DUSP22, GPR107, TFCP2L1, MKLN1, CDYL2, MSL1, POLR1E, COA7, CNNM3, ZBTB37, TMEM245, IDH2, GCNT2, ORAI2, CHDH, DNM1L, IGF2BP1, ANKRD26, POTEC, TOP3A, SSBP1, SYNJ2BP, EPN2, TPST1, JAM3, FAM174B, ACP2, SUN1, TAF8, GAREM2, UBN1, JRK, WASF2, AP3S2, ANKRD36, VGLL4, CARHSP1, TPRG1L, FKBP15, BAHD1, USP22, PDRG1, ICMT, MTFR1L, NOL10, PDXK, CNNM2, STX8, CDRT4, MICAL3, SAP30L, ADO, H6PD, GFOD1, POLR2D, GOSR2, SPIN1, NKD1, DNAL1, CCDC117, XPA, NR6A1, TSN, ZKSCAN2, COX7A2, RPP14, SP1, ELK4, LTO1, IRAK4, PRKAB2, DRG1, ATG4B, RIMS4, RAB22A, NTN1, NEU3, RGPD3, DGKE, BOD1L2, HEATR1, DEDD, M6PR, ANKS1A, LRRC59, TRAF2, TSR1, HAGH, ABI2, ST7L, UBIAD1, C6orf62, CCDC92, PGPEP1L, SNX30, MAPK13, WDR37, MPPE1, TSPEAR, KCNQ2, ZBED4, PNMA8A, CTDSPL, SLC7A6, WASF3, GON4L, WHAMM, PIK3IP1, PYROXD1, XYLT1, MTMR9, DUSP16, RFX4, CALM1, VPS37B, LRIG2, KCNG3, DSTYK, SNAP29, NECAP2, ANGEL1, EMILIN2, ST6GAL2, HOXC6, YPEL2, NOP9, PRR14L, GIGYF2, TMX4, RALGAPB, ARF1, GNS, GABPB2, SAYSD1, ARIH2, UBAP1, MBD3, ALKBH5, PEG10, NKIRAS2, SNX27, CSNK2A2, IGF1R, MCC, SUDS3, MTRF1L, PCCA, KRAS, TMEM127, RETREG3, MXD1, ZRANB3, STK33, POM121C, DCUN1D2, AP5S1, F11R, TRAM2, TP53INP1, SLC5A3, DNAJC3, RAPH1, COX15, LSM11, AOPEP, MPRIP, LRRC14, DNMT3A, SLC35D1, EYA3, CACUL1, CD302, TP53BP1, SDR42E1, GSTM3, H3-3B, SLC25A15, WBP1L, UMPS, GAN, EARS2, KCTD7, TMEM33, PHF13, GTF3C4, CCNT1, USP40, TGIF2, MLXIP, RAD54L2, GPAT4, GEN1, KSR2, EAF1, SHB, KIF4B, MOB3A, BORCS6, LRPAP1, RBM15B, ASPNAT, NOL9, NDUFAF3, ARHGAP19, ZKSCAN8, ESRP2, SPTLC2, CFLAR, TPCN2, ZFP62, DUSP28, PRRC2B, MARCHF7, B4GALT5, SPMIP9, DMRT1, ACVR2B, TXNRD3, SIL1, POTEF, BET1L, PTCD2, AMMECR1L, ATM, C19orf25, CEP89, KIF1B, KDM5B, ZBTB39, NKIRAS1, DNAJC5, FRK, ZBTB20, SMAD4, AKAP13, C8orf33, ABHD12, GFRA1, RNF169, LHX4, APOO, GGA1, CYB561, ADAR, NATD1, DHX33, BLZF1, DNAJC27, PMM2, BTBD9, GCC2, SERINC3, BIN3, SH3RF3, DDX51, TRAF3, PSAP, MPZL1, POLR1B, TPT1, CEP68, RABGAP1, NUDT16, BIRC5, SUV39H2, AP1G1, DNAJB1, CEP57, BNIP3L, AK8, GRM4, LRRC37A, DOT1L, NDUFB4, ARID3A, EXOG, MED28, EIF3CL, NUTM2B, NRDE2, PRX, CCDC169, SRXN1, ZFP41, ZSCAN1, SMAP1, RELA, SNTB2, CBL, NDST1, BEND4, MTHFR, SUSD6, YIPF2, ZSCAN2, ERN1, PANK3, CHD1L, HEYL, KIAA1143, MTX3, TULP4, NUDT3, TXLNA, SULT1A1, SAMD8, SSH1, GEMIN4, SNX1, NTPCR, DUSP18, NAA35, SEC16A, PPP2R1B, FOXK2, PI4K2A, PHF21A, YARS2, B3GALT6, MTURN, FBXL18, YY1, OTOA, BMERB1, STIMATE, EIF4EBP2, RALGPS2, DNAH1, HINT3, RNF115, ANKRD20A1, RPL14, SPCS3, DCP2, BMF, POLR2J2, NTMT1, SV2B, CBX7, DYRK1B, POU2F1, CABLES2, POFUT2, ACTG1, N4BP1, BTD, DDI2, NXF1, PITPNA, SBNO1, BLTP3A, ZFAND3, MDM2, WDR4, AEN, IQSEC1, LIX1L, GNA11, RNF168, CALM3, AVL9, ATG7, MTDH, PPP1R12B, TMEM97, ANKRD18B, CHD2, ZYG11B, CORO2A, PTP4A2, GPN1, MAVS, PHF21B, JOSD1, TSPYL5, ALG9, HIF1AN, PRPS2, SLC22A23, CCDC144A, SIAE, DNAJC16, AGO1, SYNM, MRPS16, SNX19, SLC23A2, KIAA1549, ATPSCKMT, TMEM250, ELOA, UBXN2B, ITIH4, GUCD1, CSNK2A1, SETX, SGPP2, FBXO42, TRIM44, CCDC127, RBSN, UVSSA, LMTK2, EFR3B, NOPCHAP1, TTLL4, RRP7A, RABIF, KIF3B, BBX, TOM1L2, CANX, FARSB, MYH10, DNAJC30, TMEM181, GPR161, GPRIN2, IPPK, CTC1, CRK, KCTD21, SRRD, HOMER2, MYCBP, GOLGA6L9, SRPRB, TMEM201, HIC2, YKT6, EME1, NRIP3, KSR1, WDR91, MTUS2, PPL, USP29, GPR148, CHMP3, TBC1D20, ANKRD13A, TMEM170A, GPR176, GNA12, GPHRB, PYGO2, SLC35B4, TRMT10B, POPDC1, MYO9A, SNRK, CLCN5, DDRGK1, MRS2, ANKRD30B, PIP5K1C, MARF1, ZC3H6, PTBP3, FBXO31, APOLD1, ENTPD4, ZFP3, ARF3, TNFAIP1, SUPT7L, NSL1, ATG13, RDM1, LHPP, DMAC2L, S100PBP, USP35, NAA40, ALG11, GOLGA3, TEAD1, SLC35E2B, SRRM2, EIF4E2, POLR3D, UBE2Z, ZC3H10, CFAP263, GGA3, UBXN7, STMN1, LANCL2, SIK2, LIG3, SLC7A1, TAF1D, ANKS6, ADD1, NT5DC3, HIP1R, PSMG4, B9D1, GPSM2, NPLOC4, MTMR12, COPZ1, TOLLIP, CYB5R5, SLC45A4, NUTM2A, ZKSCAN1, RNF216, ADAT1, RRP1B, CLOCK, GPN2, NDEL1, NCOA4, PIP4K2C, XPNPEP3, PCYOX1, RNF213, KNOP1, MRPL14, CRISP2, EIF2AK1, YWHAG, GRB2, DHRS12, GALNT10, RIMKLA, VPS26C, PTPN18, ZYG11A, STK40, PCSK6, EFHC1, RALGPS1, ERLIN1, DCAF10, KIAA0513, WDR82, ELP2, POMK, TTPAL, RAP1B, CLCC1, KLHL3, GAB4, TCP11L1, CDV3, SH3PXD2B, LIMS1, FAM167A, TRIM59, ING5, SLC9A8, RAB36, CHTF8, ANAPC1, GPATCH2L, TDRP, CELSR1, KLHL18, FAM168A, KIAA1671, SH3PXD2A, VCF1, EIF5, VPS4A, NCAPD3, PAFAH2, GDAP2, TSTD2, ERLIN2, TNFRSF10B, USF3, LETM1, RGP1, ZFHX3, RSL1D1, TMED8, CDS2, SYTL3, AGO4, TDRKH, USP31, FLVCR1, SLC30A4, NUFIP2, AGO2, NFATC2IP, PPP1CB, MLEC, RFWD3, DESI2, PTPA, ARPP19, QKI, KLHL36, COMMD5, SCO1, LSG1, ALG1, TIMM23, FHIP1A, LRWD1, TRIM71, G3BP1, SMYD4, MGAT5, POTEI, RAB11FIP5, IRGQ, KLHL11, HERC5, MTF1, FNBP1, FAF2, SKI, DAGLB, AGAP1, H2AZ2, GCC1, ACTR8, ATXN7L3, STX3, SETD4, ENTPD7, DCAF1, HSPA8, LGALS8, TMEM170B, TK2, PANK2, RCOR1, KIF24, SRGAP2B, FAM53B, PLEKHB2, TSPYL6, HAUS2, ANXA8, TBC1D5, HUS1, KHNYN, PPP4R2, POMC, MEGF9, POFUT1, VAMP3, CHRNB4, CHURC1, BECN1, ANKH, KLRK1, DUSP11, DYNC1LI2, DIXDC1, NEFL, RIMS3, TOR1AIP2, RTL6, ATXN1L, C1orf21, STX6, RAB11FIP4, SSR3, PLD6, MOCS2, PURB, ACAD9, LIMK2, INAFM2, PRXL2A, DCAF11, RMND5B, EIF3F, LPGAT1, NHLRC2, PDCD4, SERINC4, MANF, OVOL1, SECISBP2, THUMPD3, E2F2, CDK19, SPATS1, POLR3H, ANKRD18A, RHOBTB2, ZHX3, ABL2, PNO1, ITGB3, GRHPR, MRNIP, AKIRIN1
Column: pgen.1005652.s009.xlsx-Human-Table_S2_Curated_Genic_piRNA_Clusters_List
Caption: D.ere, 82 genic piC loci in D.vir, but surprisingly only 27 loci in D.yak (**S2A Fig**)  Multi-tab curated lists of the genic piC loci across the animal species determined in this study.(XLSX)  Click here for additional data file

Genes (361): RNF214, TRIP11, GPLD1, TEAD1, KIAA1671, FAM168B, SUDS3, CD59, PRC1, TRIM26, RBM23, LRIG2, FOXK1, MATCAP2, PTPN14, PROSER3, DNAJC5, ACTMAP, IFNAR1, SLX4IP, LUZP1, MIA3, STRBP, NFATC3, CDS2, QNG1, SARAF, ABL2, TLCD3A, NOB1, SPATS1, ADIPOR2, VPS53, GTPBP1, TRAM2, TATDN2, LSG1, KLHL21, TUB, SLC60A2, ENTREP2, SLC35E2B, ZBTB20, TSPYL1, FBXO31, PEX26, ANKS6, INTU, IGHMBP2, YY1, KLF13, CBL, GK5, ZSCAN20, TRIM4, RAPH1, NKX1-2, HOMER2, FANCC, SMCR8, RBM33, TMEM18, ATXN1L, H6PD, CYB5D2, DCTN5, KIF1B, DNAJC27, TMEM181, AGO2, WDR31, NT5DC3, PPP1R16B, HIF1AN, GABRG3, SNX27, CALM1, NR6A1, TBC1D14, WIPF2, BIRC5, LARP1, TFCP2L1, PRDM11, MCFD2, KCTD7, SLC7A6, RPS10-NUDT3, PCYT1A, TDRD5, MTMR12, NPAP1, TOLLIP, TRIM14, ALKBH8, RNF115, PITPNA, IRGQ, RAB43, MTHFR, SYT6, ZFP41, FAM53B, ZKSCAN8, MTUS2, TRAF3, FAM53C, NEMP1, NR2C2, PIP5K1B, DCAF7, CSNK1G1, ACVR2B, SLC4A8, MED1, C1orf50, TIPE3, RNF216, RMI1, SH2B3, MTF1, SPECC1, OTULINL, MYADM, NUDT3, STX16, EMG1, RNF24, CDC34, SMAD3, DUSP22, MTG2, MRPL36, MIS18A, EIF1AD, SLC35D1, RTL6, ALG10, USP51, EPG5, PPP1R12B, ATP9B, SLC36A1, NAA40, TDRD1, SLC7A1, TTPAL, RNASEH1, ANKFY1, POM121L2, RGP1, CASTOR2, KPNA6, CMTM4, ILRUN, PPARGC1B, SNX30, NDUFA10, ZKSCAN1, TP53RK, GPR107, KLHL36, LRFN2, NEU3, PTGR2, FAM168A, PTPA, KANSL3, FARP1, PDPR, TXLNA, SFMBT1, SUFU, USP27X, SMYD3, DENND11, PSKH1, LURAP1, MLEC, PIP5K1C, EXOG, RAB11FIP5, ASB1, KAT7, BAHD1, FAM219B, RIMOC1, TEX13A, UBE2Z, KIF3B, DSTYK, HLA-DQA1, KIF26A, NCLN, ISY1-RAB43, ADCY1, RIMS3, PEAK1, TOB2, SRRM2, ZPBP, MSANTD4, YY2, NEURL1B, PPM1H, MEAK7, FBXO25, SNIP1, UBXN7, USP22, CELF4, N4BP1, LARS2, UMPS, DNAAF9, MEAF6, WDFY2, SNX29, POU2F1, DNAJB1, PHC3, RETREG2, ZFP91, MINDY2, DLG5, VPS37A, KDM4B, RNF169, SLC22A23, IP6K1, GRPEL1, ZBTB37, PAIP2B, TGOLN2, ZC3H11A, SH3PXD2A, TSPYL6, WASF3, AMMECR1L, AMOTL1, SMAD4, GOSR1, POLH, TRIM71, UBFD1, PLD6, KLHDC4, PRKAB2, CCDC134, ATPSCKMT, RALGAPB, TMEM127, FBXW2, RALB, HIPK2, TMEM170B, POLDIP3, RIC3, SHE, DNTTIP2, EIF4EBP2, TANC2, GMPR, SLC31A1, ATP9A, CLOCK, CBX7, GPATCH2L, NOM1, PRKACG, PCCA, C8orf33, LRGUK, EYA3, LHX4, ATXN1, TSPYL5, CENPO, BCR, SPRING1, AGO1, PIWIL1, DDT, CRAMP1, TEX261, AGPAT3, PANK3, CBX5, KCTD20, FBXO42, POMK, ZHX3, NTRK3, SNTB2, PLAGL2, TRMT6, UBE2R2, TENT5C, WASF2, TTC23, MKLN1, ANO6, ZCCHC14, PAQR8, GDF7, NRAS, CRTC3, ARL1, PDPK1, MED22, NSD1, CCDC85C, NEURL1, PSMG4, XKR6, GNA12, VKORC1L1, UVSSA, SIRT3, RTL10, HMBOX1, PPM1J, CYTH3, LRRC27, ABHD2, TBL2, EXTL3, GLG1, LIX1L, ALMS1, TNRC6B, POLR3D, ZBTB43, SP1, TEF, CRKL, MAFG, MPI, MGAT5, MCL1, UBN1, KIAA0513, MAP3K9, TULP4, LIN52, CIPC, MED9, AKAP13, TADA2B, ZBTB39, SSH1, MIEF1, ZKSCAN2, NIPA1, ERCC6, UNC119B, LONRF2, SBNO1, SUOX, GAN, AEN
Column: pgen.1005652.s009.xlsx-Macaque-Table_S2_Curated_Genic_piRNA_Clusters_List; pgen.1005652.s009.xlsx-Marmoset-Table_S2_Curated_Genic_piRNA_Clusters_List

Genes (332): ANKS1A, SZRD1, MAP3K3, KRABD2, SELENOT, DLG5, TTLL1, BNIP1, AGAP1, ASB16, ZPBP2, TTF1, RTL10, PARS2, NR6A1, EMC8, HMBOX1, PPAN, SAP30L, PEAK1, LAYN, CLOCK, DNAJC30, LURAP1, DESI1, GOSR2, CNTD1, PDPR, ZHX3, NUDT1, BBS1, GABRB1, NEURL1B, ARHGAP35, DNMT3A, USP31, ZCCHC3, MTF1, MED9, BICRAL, SNX27, RBM33, STOX1, EYA3, CHTF8, EAF1, AEN, LOC100288966, ANKRD52, TUBGCP5, ASB1, BTBD6, NOL4L, ASCC1, EIF4G2, GMDS, AK4, RNF115, KIF1B, TEF, BAZ2A, AGO2, LRIG2, KCTD7, COLQ, DNAH6, CCDC117, KNSTRN, AMIGO1, KREMEN1, TTC23, RAD54L2, ACTR5, FAM53B, WIPF2, POU2F1, HIPK2, PANK2, UBIAD1, FAM222B, PEX11G, OTULIN, MTMR4, RPL17, POMK, NEU3, OTUD3, HUWE1, TSC1, ALG9, PRC1, PDP2, RGP1, NEMP1, SP1, ACAD11, ENTPD1, GID8, RPS15A, PLAGL2, AKAP13, INTS4, ZSCAN22, PHF21A, FOXI3, TINF2, ANKRD54, PRKDC, TOB2, RPS8, SLC2A3, HORMAD2, HEMK2, EEF1B2, ATXN1L, RALGAPB, DCTN5, MLLT1, KCNG3, MKNK2, GCKR, THNSL2, ATG10, DOLK, AGFG1, ADCY9, KCNK10, POLR3D, CXCL16, RPL7A, CZIB, DUSP26, H6PD, ATXN2, SETX, PDPK1, TXLNA, XPA, KIF3B, TCP11L1, PRADC1, EIF4EBP2, CYB561D1, DDI2, PYGO2, RIMOC1, STARD9, HIF1AN, TIPE1, SENP5, EPOP, TMEM107, PCYT1A, LCOR, RAB43, AP3D1, RNF24, FBXL18, KANSL3, CHRM5, N4BP1, ZKSCAN8, TOLLIP, RNF216, CDS2, STARD7, PTCD2, ITFG2, PPP1R26, TMEM254, ERO1A, C22orf23, UBXN2B, NCBP3, POLR3A, TRIM14, MLEC, FBXO42, SCARF1, ZYG11A, DCAF7, CNNM3, NKTR, PRMT2, UNC119B, ACP2, RAB11FIP5, NAA40, GTF3C6, NSD1, TEX261, DSTYK, PHF13, ZBTB43, ZSCAN30, MARCHF8, PRKAB2, SMCR8, L3MBTL4, PEX26, WDR4, VMA22, CERS5, ABCB8, MDM4, KLHL18, SUPT20HL1, REL, EFTUD2, APTX, ARIH1, CBX5, PIK3R3, SELENON, SURF4, ELFN2, POLH, RTL6, ABRAXAS1, RABIF, AMPD3, LSG1, SCCPDH, MDC1, DCLRE1C, LZIC, RBMS2, RDM1, ZBTB5, RBM23, ANKRD45, PLEKHA8, STK4, CNBD2, ZCWPW2, MYDGF, KPNA4, RGS3, PNKP, UBE2Z, CBX7, CYB561, UQCC1, RFT1, NUCLEOLIN, TRAM2, UBALD1, HRAS, SDCCAG8, ZC3H14, MIEF1, CDR2, RPL4, KCTD20, ALKBH5, CENPO, ARHGEF18, CUX1, GPR161, ATF6, NXPE3, TFCP2L1, AGO1, STK38, ENSA, IZUMO4, STRIP1, MAFG, LARP1, MAP6, SLC35A4, DUSP18, PLEKHM3, TBL2, ZSCAN5A, SHPK, CYB561A3, IL31RA, KCTD2, BEND4, BECN1, NUDT3, CBL, NOP16, CBY2, MORN3, ABL2, BCL7C, TRIM35, SLC35D1, UCKL1, SETDB2, C6orf89, KIF24, CPSF4, CATSPERB, RBM15B, GPR107, CENPL, TTPAL, KPNA6, RIMKLA, PSKH1, FARSA, SLC43A2, NECAP2, SLC9A8, FRRS1L, USP49, RNF169, TMED8, CCDC87, TMEM8B, RAB23, WASF2, ELK4, ZSCAN9, EML5, XRRA1, NR2C2, HOGA1, FAM168A, NTMT1, ADCK1, ALKBH4, SMURF1, FHIP1A, MICALL1, UBAP1, ZBTB4, LARS2, RIMBP3
Column: pgen.1005652.s009.xlsx-Dog-Table_S2_Curated_Genic_piRNA_Clusters_List

Genes (507): RAB7A, RAPGEF6, SMAD4, TTLL11, RIPK1, ZBTB43, DNAH17, SLC31A2, DDX21, ATXN1L, DHX33, TMEM214, SEC61A1, PEX10, CBX5, ATF7, ARL14EP, TSPEAR, HS3ST4, RBMX2, PAX5, PNPLA5, DPH2, SLC60A2, TCP11L1, TRPV2, TPTE, TSPYL6, PIGM, ST6GAL2, NDST1, RFXAP, LETM1, CECR2, MIEF1, LSM11, PTPN14, PAICS, PRR14, ZYG11A, FAM181A, PPIA, KLHDC10, SH2B3, SLC26A2, ABL2, PLAAT5, SLC9A8, DESI1, CCDC92, C3orf38, SLC25A51, PEX26, IHO1, ARHGAP35, NADK, COX15, MTF1, RBAK, TYSND1, SH3PXD2A, MTHFR, KANSL3, C2CD3, SDAD1, RNF40, MED20, UBXN6, TSTD2, PPP3R2, KIF13B, KCTD7, SPATA31D3, GPR107, CHD2, TSPYL1, CBFA2T2, RGL2, PDPR, PLA2G12A, RBM15B, UBN1, FADD, MRM1, GYS1, AREL1, CLN6, PAFAH2, SPTLC2, MTERF1, PDK3, TEX261, NFRKB, EARS2, CRAMP1, TRAM2, PIGV, TK2, PM20D2, ZC3H7B, KDM5B, TXLNA, IRAK1BP1, DUSP18, C3orf62, OTUD3, L3MBTL1, ACSM6, MESD, GTPBP2, MAP3K9, TTPAL, PSMF1, PTCD2, SNTB2, NTNG2, SMCR8, KREMEN1, FAM53B, RIMOC1, P2RX5, PGS1, C5orf52, TSR1, UNC119B, ZDHHC19, CC2D1B, ECHDC3, SLC35D1, DCAF7, REXO4, GRAMD1B, CDADC1, TSPYL4, THUMPD1, MTG2, CBX7, FBRS, POLR1E, SKI, ORAI2, TMED8, PIK3IP1, HSP90AA1, TECPR2, GAS7, STARD6, TMEM127, AGO3, CCDC137, TYK2, AMN1, SMUG1, AMIGO1, MAP6, SPATA6, TMBIM4, NAT10, GID4, ZBTB39, BUD13, ZCCHC14, FANCA, WDR73, MAN2A2, UBFD1, MEPCE, RAB43, AGPAT3, BCL7C, MARK2, GRAP2, NCBP3, SSH1, SNX19, ERI1, QTGAL, DCTN5, SACK1F, SP1, PAAF1, TMX3, GAREM2, EPHA10, FUT7, MPRIP, CASP2, EIF3L, RGP1, UBE2Z, ALKBH4, AGO1, SETMAR, KAT7, MTUS2, FAM227A, LIAT1, ACSF3, CDS2, ASCC1, IRGQ, KIF1A, THOC3, ADCK1, DNAL1, PDPK1, AEN, TMEM45B, FBXL18, SLC41A1, AGO2, RPUSD4, CDKN2B, POLR3D, NOL9, HIF1AN, TRIM14, SLC4A8, AQP12A, LONRF2, CCDC134, NXF1, SHPK, STK4, FHIP1B, KCNJ9, ALG14, ADAR, LMNB1, COMMD1, CHURC1, ELK4, VPS35L, RPL13, GRIK3, ALKBH3, CHPF2, NPLOC4, DDX56, SEPSECS, CYB561D1, GTF2F2, KPNA6, WDR6, OIP5, HIPK2, CNNM2, TEX44, MRPL9, ZHX3, EYA3, PLCXD2, PRKAB2, USP49, NR2C2, NEU3, RAB11FIP5, WDR31, C2orf68, USP40, PTPN1, NKTR, GRIN2B, RNF24, TIMM17A, KCNG3, WASF2, RNF115, TRAF6, UMPS, PRX, ELFN2, DDX28, ZSCAN25, TACO1, QSOX2, GLG1, ISY1-RAB43, DCHS1, ATRN, MICU1, SFT2D2, RPS15A, GOSR2, LRIG2, HIC1, RBM33, MAZ, PIK3R3, NMT1, POU2F1, MROH8, SNX27, KDM8, RIBC2, VSIG10, TBL2, FAM53C, POLH, RAD51D, ALKBH5, SNX29, ANKS1A, ATXN2, RBM4, OTULIN, DNAJC5, TFCP2L1, CENPO, PLEKHO2, URGCP, BBS12, HSPA9, TMEM38A, ILF3, NOM1, CABLES2, VMA22, SLC35F6, ZC3H10, CCDC93, AFG3L2, TPPP, TRAF3, SLC35E2B, HELB, SH3BP5L, EIF4H, TRIM11, WDFY2, RAB22A, IKZF3, SFMBT2, ZPBP2, SLC2A11, ATP7B, SBNO1, ZFYVE9, PDXK, HMBOX1, FRMD8, GGA2, ASB1, MVB12B, BAG1, MLEC, CSNK1G2, PRRG4, MRPS12, NUDT3, TMEM230, SYCE1, IFFO2, LARP1, SDHC, BNIP1, BSN, KIAA0930, PSD3, RANBP10, MRPS23, NUP155, CBL, STRIP1, LMLN, ARHGEF39, CNTD1, ADAMTS2, RALGDS, MEGF8, BIRC5, ST8SIA5, PPP1R15B, TMEM107, SLC43A2, MAPRE1, SPRING1, SNAPC1, MTFR1L, SDHAF2, CRKL, HNRNPAB, MIA3, CDC73, RTL6, PPP1R8, CIPC, MARCHF8, CYB5D2, CUX1, TRAF2, PCYT1A, EPB41L5, GNA12, YPEL1, WIPF2, ZIM2, FYCO1, MLC1, CFAP300, CYB561, ZSCAN20, UBXN2B, TRIM4, FOXI3, SLC7A6, KIF3B, TACC1, C15orf40, ABHD2, FTH1, DHX34, NEURL1B, POFUT1, NEK9, TOB2, ADAMTSL5, ANKRD54, GPR161, TIGD5, FBXL20, RIMS3, TRIM44, RRP7A, KANSL2, DSTYK, DMRT1, STX6, FAM20B, PTTG1IP, BCL2L13, RAD54L2, RPL4, PIK3R2, EXTL3, PSKH2, ARL2BP, FAABTP, DNAAF9, QPCTL, TEF, HTT, TOLLIP, GCNT1, UBE2G2, IP6K1, RNF169, ZKSCAN8, KCNK10, ERMARD, SLC35E3, KNOP1, SLC25A15, NSD1, CEP19, BTBD9, NR6A1, BECN1, ANKRD42, GTF3C6, GPATCH2L, TFDP2, DNAH9, CDC42, MDM4, CNTN2, RNASEH1, BORCS6, SLC7A1, HSF2BP, MGAT4A, CMTM4, EAPP, PLEKHM3, RBM28, DESI2, MRPS33, GNAO1, MLXIP, USP2, IST1, RALGAPB, ABL1, COMMD9, FAM168A, PRPF4, CCDC13, ARL10, GNAI2, RBFOX2, FOXK1, ATP2A2, SUGT1, AKAP13, GPR63, SLC30A7, COQ4, NT5DC3, PPP1R12B, FBXW8, CEP83, ACVR2B, MED26, EFCAB14, KIAA1328, KLHL21, RIMBP3
Column: pgen.1005652.s009.xlsx-Horse-Table_S2_Curated_Genic_piRNA_Clusters_List

Genes (306): RALGAPB, RAN, SFMBT2, SIK3, DESI1, SAP30L, LRRC37B, ASXL2, CBL, RBSN, XYLT1, ACER3, UBN1, ELAC1, WASF1, SPRING1, OTUD4, TTLL11, ZSCAN30, TMEM107, USP31, MDM4, UNC119B, SPECC1, SRSF1, GLG1, REPIN1, PAIP2B, EXTL3, CRBN, HTR4, SEPSECS, KATNAL1, GPATCH2L, ELFN2, KCNB1, CACUL1, TMEM37, TRAF6, GGCX, KDM1A, PDK3, CBFA2T2, ZSCAN2, PNMA8A, C6orf89, DSN1, LEP, POFUT1, SH2B3, ZKSCAN1, NR6A1, ZSCAN20, STRBP, HAUS6, HNRNPA0, FAM168B, MAPRE1, ZBTB39, PSKH1, GCC1, FKBP5, TMEM86A, NUDT3, HMBOX1, DENND11, POLM, ADAMTS15, PDPR, ZSCAN4, BRWD1, UHMK1, RMND5A, ABHD2, SSR1, PLCXD2, ANKRD52, ADPRH, IP6K1, TRIM66, G3BP1, LIPT1, FAM53B, FAM53C, RABIF, TBL2, CEP19, PSD2, SCTR, NXT2, RFFL, E2F6, CNOT9, PRKAR2A, NUP214, PIK3R3, YPEL1, SLC35E2B, LONRF2, GNAO1, TTC31, DCP2, AKT2, TRIM4, TIGAR, MED9, MZF1, CBX5, PLEKHA8, FAM20B, EIF4EBP2, KCNG3, KLHL3, SSH1, PHETA1, ZSCAN29, LRRC37A, PIK3C2B, DNAJC30, SNAP29, USP12, IRGQ, DOCK7, RAB22A, BCL7C, SLC60A2, ATF7, ADCK1, SACS, ABL2, CENPV, POM121, GATD3, PI4K2A, LEPROTL1, PANK2, HIPK1, TGOLN2, IKZF3, NEU3, HIF1AN, TRIM14, KSR1, SSH2, WDR4, DENND5B, WDR82, MAP3K2, DNAJC3, RNF34, ODF2, SAMD8, AMMECR1L, WIPF2, NUCKS1, TNRC6B, SLC4A8, DUSP18, EPB41L5, IFFO2, RNF24, FAM219B, ZDHHC23, BBS12, OTUD7B, INAFM2, REL, WASF2, RRP8, SP1, AK3, PURB, DENND2B, UBN2, TXLNA, MMD2, FNDC3A, PDPK1, ITSN1, ARL6IP6, GRPEL2, MDM2, HDAC4, RIOK1, GTSF1, USP37, NSD1, CRACR2A, RAB11FIP4, AGO1, MYCBP, PSD, IL17RD, CDS2, LRIG2, H3-3B, ZSCAN32, ARHGAP35, BEND4, ATXN7L3, ASB1, YWHAG, RPL10A, FANK1, SUDS3, CUX1, MLEC, MAPDA, TRIM11, NEMP1, CCDC33, GLDN, GNA13, DNAL1, HIC1, FITM2, NRIP3, CCDC13, ICMT, CTDSP1, DNAJC16, UBXN2B, TTPAL, RYBP, SMAD4, NAPB, NAA50, UBXN7, ADAM19, TMED8, NOTCH2, KLF13, ELK4, HNRNPAB, KIAA1671, HSP90AA1, MPL, ZBTB17, RBM33, PCID2, KCTD2, PKDREJ, ZBTB43, RNF169, TSPYL4, SKA3, NUP50, H2AZ2, NCBP3, KDM7A, CEP43, KCTD7, SNX27, EYA3, OTULIN, MED16, NMNAT2, C2orf68, ZIK1, AFF4, RC3H1, METTL16, REPS2, SMCR8, LCOR, GTF3C4, ZKSCAN8, AP3S2, SLC4A1AP, RNF114, CDKL5, DYRK1B, RTL6, ZHX3, GOSR2, CRKL, SNAPC1, TMEM127, TXNL4B, VTI1B, MPHOSPH9, PDP2, PPP1R15B, DCTN4, ATXN1L, DESI2, RBM15B, SLC39A9, APTX, IRAK3, KIF1B, ANKRD63, TRIM59, MAP3K9, FEM1A, GPR161, VPS33A, ANKS6, VMA22, AQP7, CYB5D1, TBC1D20, CNNM3, ADO, POU2F1, DYNC1LI2
Column: pgen.1005652.s009.xlsx-Pig-Table_S2_Curated_Genic_piRNA_Clusters_List

Genes (167): TRPC4AP, FBXL17, MFSD8, TXLNA, VPS11, CCDC82, QTRT1, SEC22C, LINGO3, RANBP10, CMTM4, ZBTB8B, MAPKBP1, KBTBD13, EPB41L5, RASSF1, GFER, SLIT3, ACBD4, STPG3, ATG4B, MTDH, ST6GALNAC4, MPHOSPH9, NPSR1, DNAAF9, SLC7A1, TRIM27, NUDCD3, LMAN2L, APMAP, USF3, ITSN1, TBC1D2, DTX4, KRTAP16-1, NUP50, CNPY4, ZBED3, ARHGAP28, LSS, HIF1AN, ILF3, SUN2, TBC1D13, DAPK3, CD2BP2, FZD4, DDX19B, KCTD5, TAF11, WDR31, PDPR, METTL16, VPS39, SACK1A, TTLL11, SLC25A10, MORC2, METTL14, SORT1, STAT3, FGF22, SLC9A8, UGGT1, SENP1, TMEM69, PRKAA2, NMRK1, PIP5K1A, RNF114, ADAMTS18, DBNDD2, PRDM9, MGRN1, DOT1L, LILRA3, PDE10A, PIGT, ECD, ETFBKMT, KANSL2, DDX21, SIN3B, FKBP5, CNNM2, POLH, APAF1, MGAT3, GAK, STK11, KDM5A, SENP2, HIPK2, ZIM2, PLEKHA8, PRIM2, ZIM3, LGALSL, KCTD21, LMTK1, CCKBR, NEMP1, MVB12B, UBE2J2, AGO1, RNF20, B4GALT7, MBNL1, ZDHHC8, CHMP6, CEP164, STARD7, ITPK1, PFKFB2, ANKS1B, METRN, ZIK1, AEN, ZYG11B, ARFRP1, CFAP251, MAST3, NSD1, NOVA2, PIGH, EMC1, SIRT6, PIP5KL1, PPCS, ITGB3, FBXO5, DCP2, FITM2, MIMS1, PLCE1, PRICKLE2, LHFPL5, MOB1A, FRS3, CCDC14, EPB41L4A, TIGD5, ABRAXAS2, ADCK1, ABCC1, TTC21A, GNAT1, TINF2, GGN, BRWD1, SLC60A2, UBR7, MAP2K2, EGLN3, KIF24, MREG, MLXIP, TRIM25, GAN, RBAK, MFSD11, POFUT3, SNX2, JRKL, CBL, TRIM11
Column: pgen.1005652.s009.xlsx-Opossum-Table_S2_Curated_Genic_piRNA_Clusters_List

Genes (227): LMBR1, FAM120C, UNC119B, ANKRD11, SYT14, ANKRD13C, ZBTB46, MAFK, KLHL15, HS3ST3A1, RPS6KA6, FAT4, COA8, REL, SFMBT2, NPRL2, ASXL2, NHS, GLG1, PCMTD2, C1orf74, LCOR, GNB4, BRWD3, NUDT3, AGO2, GGPS1, ZBTB37, SLC60A2, TMEM170B, PPM1L, GIN1, TFCP2L1, EPG5, HIF1AN, OSBPL2, SHOC2, MNT, PPP1R12B, UBP1, TCP11L1, UBR7, LSM11, NANP, RHOBTB3, CELF1, SLC25A25, PRKCA, GTF3C4, RALGAPB, SMIM19, TRAF3, METTL16, RNF6, CACNA1I, LHX4, POLR3D, HRH3, KIF1B, FRRS1L, WDR19, SLC38A1, TANC2, TAOK1, ABL2, PTPN14, SSH1, EPB41L5, GPATCH2, NT5M, SPRED1, SV2B, DZANK1, CERS6, TRIM71, TACR3, POFUT4, NR6A1, GFOD1, NDUFB9, ICMT, AGO3, SPTLC2, PTPRJ, INPP5B, DDX19B, CDH23, ERCC6, RPS6KA5, GRIN2B, ELK4, ABCG1, STRN, C9orf78, RNF166, UBN2, KDM7A, KBTBD3, ACVR1B, LEMD2, MMACHC, MON1B, B3GNT5, TNRC6B, DNMT3A, EDC3, SEPSECS, NEXMIF, NACC1, RNF170, ZBTB33, AFF4, MAP2K6, TMEM170A, SPOPL, SUV39H2, CAMKK2, RBM15, TEF, MSANTD3, RXYLT1, GPR12, SLC13A1, SLC35B4, CDC16, RALGPS2, TBCCD1, REPS1, DBR1, EFNB2, DCK, DCUN1D3, KLHL8, PTPRT, EXOSC2, ZBTB44, DGKH, ZNF875, PDE11A, ANGEL1, TGFBR1, HOOK3, WNK3, PANK3, NIPAL3, JCAD, PAK3, CBX7, GNA15, CDC42BPA, TBCEL, MIEF2, BTBD3, DCPH1, USP38, CDKL1, PPHLN1, CREBRF, SLC24A3, FBH1, LIMK2, SYNE3, RO60, ZBTB43, OCRL, STAM, TSLIG1, LIN28B, RSPH4A, RAB9B, MDM4, MMADHC, TRIM60, SLC30A5, DHRS3, NFAT5, CNNM2, MFSD11, YOD1, MTG1, GPR107, POMT2, NSD3, RBAK, CEMIP, TBC1D25, ING5, MAPK9, FAAH2, METTL4, SLC25A14, ADAM30, ZBTB22, AMMECR1, RCAN3, N4BP2, SGPL1, ERCC4, CRKL, PHIP, ACSL3, RAD54L2, MPRIP, SGCZ, KLHDC10, STXBP6, ALG10, BMP2K, SLC29A3, SLC6A20, WDFY2, HYKK, TRMT61A, DOC2B, TMOD3, CLOCK, PCDH19, FBXL3, POLH, PHF8, PFKFB1, RC3H1, SLC25A30, ZBTB8A, ATP7A, SLC9A8, ZMAT2
Column: pgen.1005652.s009.xlsx-Platypus-Table_S2_Curated_Genic_piRNA_Clusters_List

Genes (83): TLR2, TSTD2, EPB41L5, CHRNA10, TRMT1L, UBAP1, ALOXE3, ARPP21, PGLS, PIAS2, MAPK15, GAREM1, WRNIP1, ARID1A, VDAC3, PAX5, ABCB10, TSKU, TRIO, MPDZ, JPH2, DOT1L, VPS8, ME3, CYTH3, RHOD, ZFYVE16, B9D1, GRB10, SLC25A19, AMMECR1, TFCP2, PLXNB1, RNF2, RANBP2, CLN5, ATP8B4, UBP1, UTRN, GRM2, IKBKB, FSD1, USP35, THSD1, DHX37, AIRE, R3HDM1, CYTH4, MVP, NHLRC1, RAB25, UAP1L1, DMD, RHCG, MAVS, GRHL2, CD69, RCAN2, HTR1D, PRKACB, ASXL2, PARVB, PTGR1, HYAL1, CRTC1, RIOX1, MAU2, MLNR, TOPORS, DSCAM, LIMS1, ZBTB5, EFHB, PAK3, KLHL8, CPOX, DOCK2, ARL2BP, TTF2, DHX29, GPR39, PRKAR2B, PLIN2
Column: pgen.1005652.s009.xlsx-Chicken-Table_S2_Curated_Genic_piRNA_Clusters_List

Paper: PMC4654475
